Source: Rummagene, which extracts columns of genes from supplementary tables. Genes are given as human symbols even where the study used another organism, and not in the table's order.

Genes (17): COL22A1, COL12A1, COL27A1, COL16A1, COL2A1, COL14A1, COL17A1, COL3A1, COL18A1, COL24A1, COL20A1, ST6GALNAC4, COL21A1, COL10A1, COX8A, COL19A1, COL23A1
Column: v1.xml-Table_1-Type

Paper: PMC4682873
